Paper: PMC13547334
Gene lists read by software from the paper's tables and supplementary files (Rummagene). Names were converted to human gene symbols, whatever the organism studied; row order is not kept.

Column: 41467_2026_76470_MOESM4_ESM.xlsx-233_MNVs-Protein_gene
Genes (57): FANCA, HIBADH, NRIP1, EHBP1, SESN1, MAPT, RALY, MAP3K1, CHRNA3, PSMA4, KANSL1, COL2A1, DBNDD1, SKIL, EEFSEC, DRC4, MAFF, DPEP1, SLC6A18, CYBRD1, MRTFA, CHRNB4, SLC22A3, CDKAL1, JAZF1, SLC4A7, PDK1, DLC1, POU5F1B, SPICE1, LSP1, ATAD5, RSPO2, ARMC2, MIER3, PSCA, NEK10, RAD51B, USP22, EBF1, ZNF365, DEF8, FOXP4, ADCY8, PTPN3, ABCA8, ZFAT, C11orf65, WDPCP, PDLIM5, ESR1, ANKRD11, CLPTM1L, FTO, SPG7, KLK3, RFX6

Column: 41467_2026_76470_MOESM6_ESM.xlsx-figureS7-gene
Genes (32): PPP2R2C, ITGA6, CTNNA3, CACNB2, RAPGEF4, ADCY3, ITGA9, SGCG, CACNB4, PLCB1, ATP2B2, KCNK2, ITGA11, CREB3L2, CACNA2D1, LAMA2, CTNNA2, CACNA1C, SGCD, TCF7L2, ATP2B4, RYR2, ADRA1A, ADCY9, ACTN2, ATP1B1, PPP2R5E, CACNA1D, LAMA1, CREB5, SLC8A1, ADCY2
